Paper: PMC9995291 (part 2 of 4)
Gene lists read by software from the paper's tables and supplementary files (Rummagene). Names were converted to human gene symbols, whatever the organism studied; row order is not kept.

Column: mmc3.xlsx-initial_induced-gene_id
Caption: scRNA-seq (Figures 1C and 1D; Table S2) and scATAC-seq data (Figures 1E and 1F; **Table S3**)  Table S3. Differentially accessible regions identified from both comparisons
Genes (1859): APBA1 FAF1 TASOR WDR26 CHD3 TRAF1 ESAM APRT MFAP3 SEC14L2 HMGCR NHSL3 ZNF385B MYO3B TAFA1 LONRF1 MYCBP2 TNKS2 CDCA7L RASEF GADL1 NTM GLRA3 GTF2IRD1 KCMF1 PTGER2 ALCAM HDGF IMPG1 ZDHHC11 SND1 ENOX1 TMCC1 SYN3 RGP1 STEAP1 ZNF644 SLC22A3 GALNTL6 VGLL3 EML2 MAP1LC3A MAP3K5 EFR3B DOT1L TNFSF11 TRIO COL8A1 TMTC1 STYXL2 BMPR1B VAPA UQCC5 DAB2IP SLC44A5 CRTC3 PNPLA2 TENM2 CUX2 CCDC59 PAK4 ACOT9 CDH12 MPDZ JAK1 ERICH1 RTRAF SIPA1L1 MAP2K4 PTGS1 NUMA1 GNAO1 ST6GAL1 SCARB1 DENND4C FDX1 MFN1 GCNT3 ZBTB16 SCAF11 OPCML MDH2 SIPA1L2 CWF19L2 KLHL1 HLCS ACTB PPARGC1A MAMLD1 MROH1 BNC2 PRPH MTMR12 ZCCHC2 ACSL3 MTAP SH3RF1 MYSM1 ARPC2 NFIC PDGFA LHPP EFR3A SUPT5H S1PR1 CDV3 GNAS FLNB IL33 SH3BP2 LARGE1 EHF TMEM43 EPS15L1 ZNF385D CNOT11 CD9 FASTKD4 PLEKHG1 AOC1 ZNF821 NUMB ICA1L SHB RALYL CCDC158 PHLPP2 EEIG1 AGO4 KLHDC2 GUCY1A2 MTOR ARHGEF25 FAM9B BLTP1 DCLK1 STIM1 ZXDB SIM1 ZHX2 MAST1 KIAA1328 CTNND1 GOT2 NLK ZNF814 NAALADL2 SHISA5 NPSR1 DENND5B CXCR4 SCCPDH PRLR MBNL2 SCAMP1 RASAL2 SFT2D1 ARGLU1 RABEP2 PCNT GBE1 SPDEF STXBP6 DNAJC1 TBL1X GATAD2B ZNF732 SPATA46 DRGX ADAMTS18 MTUS2 PARD3 ENDOD1 GDAP2 GRIK4 RASSF5 GOLPH3 SSBP3 POLR2B LRP1B WDR70 DGCR8 EPHA5 PCDH9 C1orf116 CADPS2 UNC5CL EIF4EBP1 PIP5K1B ZMYND11 GPD1 ANKIB1 VEZF1 GNAI1 ZBTB14 LXN POU6F1 ALDH1A3 PFKP MAPK8 RORA TMEM217B SLC12A9 TOR3A ECHDC1 STIM2 LHFPL3 LAT2 PHLDB2 PNMA1 C11orf58 FBN1 PJA2 CNTNAP2 TXNRD2 TTC9B ZFP36L1 GFOD1 PRR14 ACSL1 MYBL1 TCHP TLE3 JAK2 KCNB2 IKBKG UBE2H MACROH2A1 ALLC RBMS3 ADGRV1 ADGRL4 TMEM72 MGST3 ALDH1A2 CPSF7 TSPAN12 LOC122513141 PRKD1 CTNNA2 MS4A8 ACACA ATP2B1 TTC1 GPR37L1 YIPF5 IGSF9B CORO2A NFIX FAM114A1 DLG5 AUTS2 UTP18 CEP128 GMFB MRPS27 ZSCAN18 GUCA1C SELENOF SLC45A3 TIMP2 MVB12B LRP12 LIMCH1 RERE TRNT1 LURAP1L MATN1 CCDC82 GPD1L MCTP1 SEM1 CCDC93 TNR FANCI GPATCH2 ROCK1 CACNG4 ANKS1B C6orf89 ABCA13 SEC61B FGFR2 UGT8 TIGD5 BLVRB NOL4L SLCO1B3 ZNF846 DIP2B CRP ZFP36 EFNA5 TYW1B C1orf21 CDH18 FAM111A TBC1D4 EGFR BACH2 ADAMTSL3 MITF ITPRIP ERH LPL HSPB1 LHX9 ARAP2 AGTPBP1 HDX ZNF385A RPS19BP1 CCDC25 ILRUN WNK1 UNC5B FBXL17 RPL3 NDST4 PTPRQ TBC1D30 LSM11 SH2D6 BCAP29 ADCY2 ARHGEF26 CCDC83 SPHK2 P3H2 PDZD8 ALG9 ARHGEF37 ANKMY2 ABI2 BAMBI VCL CAPZA1 TOPBP1 RALA RGS3 ASIC2 DYNC2H1 CCDC159 FCGR3A STEAP2 PKM FHIP2B EMCN LARP1 KIF7 SLC13A1 ZNF43 SLMAP MINDY4 NCOR2 PRKCI CYLC2 SNRNP40 ESYT3 USO1 DLGAP2 ERVMER34-1 PDE5A MAFB LTBP1 MYBPC1 FCF1 YPEL1 AGR2 MAPK15 SALL3 GABRB2 FTO NECTIN1 NTPCR RPL18A TSPYL1 ATP8A2 CD6 ENTHD1 COPS3 PDE4D EPHX1 BCL10 UVSSA KCNT2 GOLGA6L7 ADAMTSL1 UBXN6 IQGAP1 SLCO1C1 PAFAH1B2 DOCK8 CUL4A FCHO2 DRD1 FAM167A RPL37 LARS2 AGAP1 NFASC FOXL2NB CYRIB CEP89 PSAT1 CXorf51B ELAPOR1 TMEM51 BAG3 ZNF875 ZMYM4 CFAP299 SCP2 LUZP1 HIBCH TRIM77 GLP1R PRKAG2 SAFB NCOR1 LOC124904542 BICD1 SLC22A2 SHROOM4 LRBA LLGL2 RAD51B ZNF730 MAPK6 TGFBR1 CPQ FOXD1 STXBP4 CARS1 CTAGE1 DNASE2B PWWP2B SMARCC1 SLC38A9 MYO1F UNC5D CACNA1C KCNJ6 NIPA2 RRP7A MTMR9 HINT1 USP10 ARHGAP32 TAF3 AGBL4 CAMKK2 TRPM3 TGIF1 NTHL1 GGCX SFTPD PPP1R12A QTGAL CAPN9 HGF YWHAZ CEP78 MYO10 MMP26 TNFAIP2 ELN UBE3C IGF2BP2 SH3PXD2A TANC2 IVD PLEKHA8 RAB6A BIN1 TATDN1 MTARC1 GPR35 ANKRD16 SCOC GRIA1 F5 MON2 MCFD2 HIF1A AGPAT4 KIF26B AHDC1 CEP120 HSPA6 FOXB2 NAT1 NEBL RCCD1 SMIM14 DFFB CDK19 LMTK3 ST6GALNAC1 EMSY SERGEF SHC3 TP63 TTC7B LRATD1 ZBTB8B LCOR MAPK1 MRO ARF1 RABEPK IPO9 TJP1 CENPL FBN2 TOX KCNMA1 CD59 VPS13B TIMM17B RBFOX1 MEF2A TJP3 PAK3 RPL13A OCA2 BMPR2 SDK1 CBLN2 PTPRJ RGS7BP CCNG1 SH3BP4 ERI3 OSBPL8 TEX26 HEPACAM2 GMPS ZNF697 WDPCP RAMP1 MAGEA10 DNM1L KCNIP4 NSA2 TAB3 SGMS1 GIPC2 ATXN3 FYB2 ANXA11 KCNAB1 BBS4 UBE2V2 CD55 MRPS34 DHX37 HERC4 BOK SRD5A3 TEAD1 PDE8B LPAR3 FOXO1 MICU3 MRPL34 ZNF776 SMIM3 GNA12 KLHL6 GPC5 ANTXR2 FAM180A CABS1 ASAH1 RNF41 KDM4B OGFOD1 SLC30A1 HSPA2 FEM1C ZNF502 PRKACB SIK2 TMEM87A C18orf54 RAB3B NAALAD2 ESR1 RPS6KA2 PARK7 ZNF728 UAP1 TMTC2 SUCLG2 FABP3 THRB SNCA GSTA3 DVL2 TFPI C10orf90 ZNF506 IGBP1C FGF10 CFAP74 EVA1A IL12RB2 ATE1 NIPSNAP3B CFAP54 SULT1E1 SETD7 KLHL3 SLC20A2 RALGAPB DENND2B SERPINB2 TBC1D8 SCLT1 TXK RPL37A RAD54B TRPM4 ABLIM3 NRARP SPG21 SARAF IGFBPL1 USP9Y GOLGA2 PDZRN3 EVL NEK6 RICTOR AADAT CAMTA1 RXRG SIL1 ATP2C2 TPBG GSK3B CDK6 PRKDC MIPOL1 EDA TTC13 FNTA TMEM154 ATP6V1B2 INO80C MKRN1 SLC18B1 MRPS6 ABCC4 BDP1 U2SURP KCNE4 IL2RA ESYT2 NEDD4L NUF2 FNIP2 EPB41L4B VPS54 CENPO MBTD1 IPMK WNT3 PLS3 CHRM3 NUP210 GCN1 LRP5 CSPP1 DOCK5 RAD54L2 GUCY1A1 MASP1 CTNNA3 EPHA3 KCNJ5 PRSS12 RDX PLD6 MRFAP1L1 CCDC15 SPAG6 FAR1 EFCAB13 DGKB THSD7A ZNF552 TMC6 BMAL1 GLI3 TXNIP PIP H2AJ TBC1D14 VGLL4 SIK3 LAMA2 LCLAT1 ROBO2 DHX9 ROBO1 CA10 FBXL20 BORCS5 EMB MED12L DNAJC17 ZNF737 MDN1 CYB561 SRFBP1 BFSP2 TENT5A TLL1 CDC14B ASRGL1 PXMP2 NAP1L1 SGSM1 NIPSNAP2 CLNK C5orf46 NDUFB4 PLCH1 FMN2 LONP1 MAP4K4 SLC1A5 PFKFB4 KITLG KTN1 ABCA10 KMT2E ANGPT1 PLXNA4 GNAQ MICU1 XRRA1 SLC29A3 SMIM36 ZFR SLC27A6 ZIC2 DHFR IRF6 UBTD1 NUP205 EEPD1 SLC12A2 IQSEC1 ERAP2 FOLH1 SLC6A3 CPA5 FBXO34 ARHGAP39 OR4F15 UTP25 ATP6V0E1 MAP3K13 ERP44 ETS1 PPM1H C2CD3 NAIP NUDT4 SEMA5B TRIB2 INPP5A ITGA1 H2BC6 CFAP69 C2orf76 ST3GAL1 ADRB2 TNFRSF10B ARNT2 CD99 TNRC6B DIAPH2 MAPKAPK2 FTMT BCL9L FAM53B BEND4 PRRC2C FBXW2 KRABD3 H3-3A FOCAD TRIM8 CIBAR1 XXYLT1 GNB1L UGT2B10 ING5 REXO2 LAMA1 C14orf132 PPP4R2 RPS6KC1 KLHL42 VPS41 ARHGAP10 ZFHX3 SBSPON NCOA1 CNTN3 IPO11 ADSS1 CNGB3 CYP4B1 PLPP5 ARFGEF1 GSR INSIG1 OPN3 CSRNP1 PAPPA2 CCDC192 KDM4C ELK4 TMEM64 COL12A1 KCTD3 COPZ1 CFAP91 ARID5B DYRK1A VPS51 STAG2 HOXB13 NETO1 CRAT SPMIP2 SIPA1L3 DHODH SLX4IP SEC23IP PRICKLE2 MIOS R3HDM2 HERC3 DENND1A MRPL50 MOXD1 SSH1 LOXL1 CD36 ANKRD50 FBLN5 GTF2I NSUN3 IQUB HMX1 PANX2 SOWAHB CTDSPL ZC3H13 GREM2 UQCC6 EGF RNF114 RPS29 ZNF878 TOGARAM1 TOM1L2 TUT1 GHRHR P4HB FHDC1 ADRA2C BEGAIN DHX35 ZDHHC21 FGF18 AFAP1L2 H1-5 RPUSD4 SPOUT1 SPIRE1 HDGFL3 ZNF844 PGAP6 PPP2R5C SEPTIN9 ZNF724 ZSWIM6 HAT1 TTC17 TTR MPPED2 HIP1 SH3GL3 ECT2 SCMH1 GOT1 PDLIM5 PEX1 CNTN4 STX18 PABPN1 GRM1 SSU72 UBQLN2 TMEM245 KLC4 DNHD1 CCSER1 GRIN2A ZNF681 TMEM165 BCL2L1 NIBAN1 PPA2 GRIN3A TMEM45B MRPS33 HOXA10 SOSTDC1 ADARB1 CSF1 RFX3 FAM178B TNFRSF11A FYRD1 KCNC1 TECTA PTPN14 RGMB ANKRD7 EXPH5 MZB1 ATR CHL1 ADGRG6 CA1 FECH CILK1 WNT3A CCDC7 LRRC8D PDAP1 ATP6V0D1 CDK14 ARRDC2 QSOX1 TPD52 KAT7 LONP2 MRAS RPL10A RPL22L1 HSD17B6 PRR7 PPP1R1B ZNF337 CWC27 ST6GALNAC3 CHD7 PRR5 CDC42BPB ANGPT2 VWC2 LRP8 PTPRG PCID2 TMEM68 RAP1GDS1 ASAP2 ATOH1 FCGR2B SRP72 RALGAPA2 ASCC2 PFN2 AMOTL2 GRM7 TBX10 RMI2 SASH1 PRR20A PHLDB1 PSD3 EYA1 ZBTB20 PRPF39 ASTN2 PGK1 CYB5A CTNND2 FHIP1A ZNF880 IZUMO3 STK3 NDRG1 ABHD11 LACTB2 ADAM2 OR51D1 COL6A6 MAPK12 DSTN PRKG2 SLC2A4RG ITIH5 SNRPB2 XCL1 CAST PTBP2 MATN2 KLHL2 CARD10 BAIAP2 N4BP2 GLYATL2 PLA2G4E E2F4 FRG2C MPST NSD3 ABHD17C APOLD1 CHD9NB CCNJL ABCA4 CEP170 CEP126 CRAMP1 NDUFA12 RASGEF1B NR4A2 MNMIP1 ZP1 KIDINS220 GULP1 HIVEP3 RAB36 CRYM P2RX5 METAP2 COL5A2 EFNA1 DPP9 ACSF3 FBXO25 DRC4 ABTB2 TMEM161B YBX3 XPOT RAB30 TMOD3 DDR2 VEGFA MTHFD1L ITPKB UNC13C EDAR SLC25A33 L3MBTL4 VASN ASTN1 ZNF491 WDFY3 PDZD2 TECRL CPXCR1 WWOX STXBP5L FBXL8 P4HTM IMMP2L B3GALNT2 PRKG1 CCNF JUND HIPK2 TBC1D1 INKA2 PTCD2 DYNC1I1 THSD7B TLE1 SNORC GLYATL1 DCBLD1 H2AC4 TARDBP PPP2R1B NRXN1 TMEM45A RAB31 KLHL35 PPP3CA MAPK9 KHDRBS2 CELF2 BTBD7 TTC33 NEO1 NEB NUP155 GOLGA4 KIF15 SPON1 PFAS MED27 TDP1 BPNT2 RPS16 MLLT3 CCDC18 SLIT3 H4C16 SS18L1 NECAB1 GPRIN2 ADRB1 NAF1 DCAF12L1 CCDC57 SNX25 SLC7A6OS AMBN ZNF331 NDUFAF2 RALGAPA1 PATJ DNAH5 NAPB THOC1 UTS2B NEIL3 PIK3AP1 ZNF33A RAB22A ADD1 ACAD9 PAMR1 TRIP13 MLKL TACR1 MYC TRAF3IP2 SGCD NR2F1 ZNF709 FAM47C CSGALNACT1 FLVCR1 COL4A3 LYN MYRIP KCNK13 UCHL3 ADARB2 FGF12 TNFRSF1A ZNF253 ST8SIA1 NAV3 NKX3-1 ZNF668 CNBD1 GPR158 DTL SLC43A1 NFATC2 TAFA4 CD80 UBA5 ARHGAP18 ELP3 PIK3R3 HMGN4 ZNF519 MACROD1 LYZL4 ZBTB7C SWAP70 RARB GOLGA5 CD46 JAG1 CSNK1G3 FHIP2A TMEM163 SLC5A12 ABCC3 AGFG1 PEX19 SPON2 BHLHE41 CPEB3 WDR44 ANKRD17 SYBU LRMDA PPP2R2D ZBTB43 CADM2 KMT2B BUB3 CAMK2B C4orf46 PLCB1 UBE2E2 RAB3GAP1 KIF13B LCORL SEPTIN11 NEURL4 ITGB5 ASCC1 PRRG4 NDFIP1 GK2 DSG2 PDE3A LHX2 BCAR1 GLRX2 IQCM ADAM22 ZNF417 KIAA1217 MACIR RASSF3 CBX4 STRIP1 GSTK1 KRTAP22-2 RANBP3L PEBP4 MCCC2 LENG9 NECTIN3 AMPD2 CHRNA7 RRAS2 CELF5 KLK3 PPIP5K2 TRIM42 LYNX1 OXCT1 STOM PREX2 CKB ITGB8 MRPS30 CYFIP2 CES2 PIK3CB S100Z MALRD1 VWA8 NSMAF PIWIL2 ZDHHC17 RHOT1 RPL32 SMIM20 SLITRK3 CSMD2 DUSP14 CALY KHDC1 VPS35L TENM4 SPOCK1 GPT GUCY1B1 ZNF136 TTL SAMD3 SLC26A4 WFS1 CEPT1 CASZ1 POLR3GL IQGAP2 POU2AF3 GSTT2B MAGEC3 CDH23 MAOB CCDC136 GDPD5 COX15 NFIB OLA1 RBX1 EIF3I PLA2G4A NAV1 ABTB3 AKT1 SLC9A8 CNTLN PITX2 UCK2 PUS7 MAB21L3 SLC30A7 HERC5 STX5 PRKACG PTGFR POLI SLC1A2 PPP2R2A GPT2 LMO7 ILKAP CLINT1 NUCKS1 SDC4 TFEB POU2F3 ACAA1 TGFBI CLDN4 LUZP2 ENTPD5 SLC25A37 SLC36A3 AP1S1 BCOR RGL1 MYOM1 CHEK1 ELAPOR2 CNOT10 CALN1 SERP1 EEFSEC ESRRG RFX7 BRD4 EIF2S1 PRUNE2 PTPN9 PRAC1 RELN TICAM2 KIF5C HAS2 VAC14 AP3B1 TMC7 RHOU CEP95 NPNT TERF1 IQCJ ABLIM1 HDAC9 ITPK1 STAU2 TEX35 DPH6 MTCL1 FOXN3 CCDC91 AK5 HACD4 APPL2 C1orf105 GLMP CAAP1 PRR20E MAML3 ZNF555 PLCXD3 PCDHGA5 TRIM35 SGK2 KCNA2 RNF145 JDP2 H2AC12 SQSTM1 CKAP4 GUCA2B BMP3 GSTO1 GRIK2 LRRC25 SCNN1A F11R EIF2AK1 PIP4P2 DHX15 KIAA2013 PCP4L1 DDX53 PCYOX1 PWWP2A MAP2K1 LIN7A AIDA ANAPC1 VMP1 CEBPD PTPRR SCFD2 TNS1 OC90 ZNF786 UBE2R2 CLN8 HK1 ADAMTS17 CPSF3 KCNH1 LHX6 C2orf72 GRM3 ST3GAL4 ERBB2 TESK1 COBL ATG7 PHF8 TMEM179 ATP2B4 MYO5C SDK2 INIP OSBPL3 TMTC3 PMS1 TPP2 KCNK5 ZNF85 ZNF407 ZPBP PRIM2 MAPRE1 SLIT2 OGDH KRT73 GJA1 PECR IL6R KBTBD2 SFMBT2 RANBP17 CXCR5 EPS8L2 PGM3 SKA1 IGF2R AGBL1 MMP7 PCDH15 LTO1 NEK9 SPIDR ACTN4 EXT1 EXOC4 DACH2 TRAPPC9 DUSP4 OSBPL1A THAP12 IRS1 LANCL2 KLHL29 LBR PAG1 MGST2 IGF2BP3 PRRC1 TBCEL NR1D2 INTS7 BHLHE40 THRAP3 CTNS SLC19A2 PTGER4 RIMS1 FILIP1L FSCN1 USP13 SLC18A1 CCDC40 NUDT12 FMOD SPART SLCO2A1 C2CD4A FAAP100 RIN2 FAM193B TRPV5 ATXN7L1 CHRAC1 LRRC45 GRIP1 ARID1A CRPPA SMYD3 ELF3 ZNF586 DLG2 CBLC ABCC1 PSMB7 LRRC9 GRIA4 RUNDC3B TPRG1 FAM174B CDC23 GALNT18 MBNL1 MMP10 POGK ZFP28 PNPLA8 IMPA2 TMEM131L LIFR ZFAND6 SMIM10L2A CARMIL1 TMEM38B SLC10A6 TRAP1 RAPGEF5 LDLRAD3 CCDC14 EXOC6B ERBIN HTN1 OPRK1 TMEM182 OR51E2 MCF2L2 RUNDC1 FIP1L1 SLC44A3 NUDT18 HECW2 ATM BCAT1 TBC1D5 ELOVL5 WSB1 DLGAP1 TBC1D32 ANKRD12 ZNF671 ZNF556 NVL POM121L12 NMNAT3 NALF1 MIGA2 DOCK1 CHD9 ZNF280D SPATA9 ADAMTS3 LFNG XPO7 ACER3 CCDC198 COQ8A EIF2AK4 ULK4 GATA2 PEG3 NEK7 FAM133A ANK3 GTF3C4 AFF3 RPS6 PAICS RAB11FIP4 TTLL6 EXOC6 DNMT3A KCNN2 CNKSR3 NME9 ZFYVE9 NEGR1 PIGL LRRC4C ZNF665 PRRT3 ACAN DMXL2 KLHL4 SLC22A15 ELP5 CEP192 STK40 DPP6 PKP1 AHCTF1 ROPN1 COL22A1 TNIK EEF1A2 HOMER1 MTREX FBXW11 ZIK1 MKI67 NSMCE2 TLNRD1 SIPA1 ATF3 TBC1D2B NCAM2 PICALM FOXQ1 PKD2L2 FSTL5 PHLPP1 RYR2 CTIF H2AC8 CCDC85C ACHE POLR1F IFT74 PDE3B MME HSPG2 TMEM150C SMO CCNY ANK1 BIN3 POU2AF2 PCDH17 PXYLP1 VOPP1 VKORC1L1 ZNF763 BRINP2 ACTL6A MKLN1 TRIQK ORC5 UBE3A SUSD6 RHOD KCNQ5 MMP16 ZNF568 PRDM9 SEC24A IRAK1BP1 AMMECR1 PLEKHF2 ARHGAP26 FAM13A SPTSSB MAGEB16 PER2 DDX6 AHCYL2 SUMF1 NEU3 NCOA2 RAB6C DAPK3 EBF2 VAV2 NRDE2 FNDC3B BSN CMIP SGCZ DUSP8 SLC9A9 FAM13C OR1S2 CLSTN1 CCDC148 SLC7A8 EIF4E BRI3BP ATAD2B NLGN1 KDM3A PDIA5 VAT1L WHRN TTC39B NDUFS7 ERC2 TBX3 SLC49A3 ABHD2 GCLM NUP93 RACK1 C17orf58 ING3 TSPAN1 NAMPT EVA1B ZNF677 UPK2 UPP1 WDR49 CTNNA1 KCND2 KLHDC10 PDLIM4 SIN3A SNX4 CORIN UNC45A OTUD4 ZMAT3 ZNF274 SLC27A2 TRHDE MMRN1 EEF1A1 ZXDC CDHR1 CABP2 IL1RAPL1 MYO1E AMD1 PRAG1 PPIF TLK1 SOBP TRAK1 PBRM1 ZBTB4 TUSC1 DMTN SNX30 CALCB CNNM1 TBC1D10A ATP6AP2 RFC3 FAM162A DISP2 FBXL14 NME8 JMY SYSRN KCNC2 ZNF66 SLC39A6 DERL1 PIGW PTK2B MEX3C ADGRL2 FYB1 NFXL1 DDX60 GPR156 VWF EIF3H PFKFB2 MRPL46 MAGI1 UTRN ETV1 MANBAL TP53I11 PRPF19 ZNF587B EXTL2 CMC1 DIAPH3 STK35 NUP210L SSBP2 TTC12 STT3B JUN FAM111B PLEKHO2 ZNF625 VTCN1 IGF1R DEGS1 CFAP418 EPPK1 MID1 MCF2L NT5C INHBA PHKA2 ANKH PPFIBP2 SEMA6D CACNA1E TGFBR3 CCDC181 RABGAP1L ZNF512B ATP1B3 TEAD4 SBF2 PPM1L KAT6B PLGRKT RMDN3 JARID2 ANO2 FOXA1 BCAS3 MAPK10 NEK8 FAT3 TOB2 SMYD2 ATAD2 PRCC SLC29A1 HNRNPH3 ADH1C PCM1 TACC2 RTN1 DMRT2 CCDC39 GSE1 SCUBE1 MARCHF3 INVS PKNOX2 TBPL2 FREM1 UGCG KCNH5 POLR3A KLF9 IBA57 PRPS1 VPS13A DNAJB12

Column: mmc3.xlsx-initial_induced-gene_name
Caption: scRNA-seq (Figures 1C and 1D; Table S2) and scATAC-seq data (Figures 1E and 1F; **Table S3**)  Table S3. Differentially accessible regions identified from both comparisons
Genes (1855): FOXA1 TECRL ZNF728 POLR1F PHLDB1 IGSF9B ATP8A2 ITGB5 PDZD2 C11orf58 DIAPH2 ELN TAFA4 TBC1D30 ACAN VAPA ZBTB14 FNIP2 EMSY FECH SLC6A3 VPS13A ALDH1A2 HSPA2 LRP8 MAPK6 CKAP4 ANXA11 NTM CEP78 KCNE4 MS4A8 FOLH1 EIF3H GREM2 PPP2R2D POM121L12 HGF SMIM36 CADPS2 EIF3I PDAP1 NEK7 UTRN MBTD1 SBF2 SLC49A3 ZNF568 PDGFA ARNT2 MYO5C EBF2 LRRC9 KIAA1328 SQSTM1 HDGF SDK1 GOLGA5 RPS29 ZCCHC2 SALL3 LPAR3 TTR DYNC2H1 ELOVL5 ANK1 MIGA2 KMT2E MON2 CAMTA1 POU2AF2 UGT8 SPIRE1 RICTOR NCOR2 SPDEF LMO7 DERL1 MCTP1 TTC13 CNOT11 CLSTN1 STXBP6 SPON2 STEAP1 RPL22L1 FBXL20 FOXQ1 RCCD1 YIPF5 TLL1 LURAP1L ZNF555 PPARGC1A CSGALNACT1 CA10 ZNF665 GNB1L COL5A2 TDP1 SLX4IP TTL FAM133A CABP2 RHOD WFS1 SLCO1C1 MDN1 FYB1 CCDC181 DPH6 SNX4 RAB3GAP1 THRB SPOCK1 LXN ZNF253 HOMER1 CDK19 OCA2 CBLN2 FAM13C NFIC TMEM51 GRIA1 CNTLN OPRK1 NSD3 AMBN ELAPOR1 ARGLU1 PRUNE2 GLI3 ZNF880 FAF1 NEU3 TRAP1 NCOR1 MINDY4 RPL37 KRT73 DISP2 SYSRN CDV3 CDK14 ST6GALNAC3 LRP12 LARS2 MAOB GUCY1A1 ARF1 KAT6B XCL1 MASP1 RALA MVB12B NECAB1 SIPA1L1 LRRC8D OSBPL8 CA1 OGFOD1 CHL1 ZNF846 AGTPBP1 KCNK5 TBPL2 SOBP DHODH UNC5B ATOH1 MMP7 BLVRB MYBPC1 PCP4L1 NAMPT CPSF7 UNC45A EHF LARP1 VPS13B ADGRL2 UAP1 BMPR1B DIP2B NCAM2 VPS41 CNBD1 CYP4B1 CACNA1C DLGAP2 SLC39A6 OPCML MYC FAM167A RHOU CELF5 PLEKHA8 SNCA ASCC2 PLCB1 VASN SMIM14 SHROOM4 TRNT1 CARS1 PIK3R3 PAMR1 TMTC3 CNTN4 PFKFB2 RUNDC1 MCCC2 TOR3A PRCC PLA2G4E DRD1 ATM RASAL2 BNC2 FAM13A PCYOX1 PRRG4 GPR37L1 GADL1 VEGFA SFTPD PRKAG2 WDR49 B3GALNT2 CYB5A SLITRK3 EFNA5 IL12RB2 CDH23 S1PR1 FBN2 WDFY3 DNAJB12 DAPK3 CILK1 CCDC91 CAPZA1 PIGW SCUBE1 TRAK1 SLC44A3 TANC2 TTC9B KIAA1217 ANO2 ING3 ZNF844 SPIDR KIDINS220 DHX37 ERC2 VGLL4 PDE3B ANKMY2 DNAJC1 ALCAM C17orf58 MITF BRI3BP NEK8 SLC22A3 HMGN4 GRIK4 PLEKHF2 ZNF763 THAP12 PAK4 OR51D1 GSTK1 HSPG2 CENPO FRG2C INKA2 IQGAP1 GPRIN2 ETS1 INHBA ZDHHC17 CORO2A GALNTL6 DUSP14 DENND5B BBS4 SLIT3 ZNF506 EEFSEC MYO1F KIF7 NT5C LONRF1 HSPB1 KLHL35 ANKRD50 DGCR8 BCL2L1 CD80 CSF1 TAFA1 EPHX1 TBC1D32 MAPK8 PRKDC ASTN2 CCNG1 NIPSNAP3B PAICS BAG3 VAT1L MRFAP1L1 SDC4 BTBD7 LYNX1 H3-3A JDP2 THSD7B WDPCP TMEM45B CD6 NECTIN3 PRRT3 JARID2 VKORC1L1 OLA1 CCDC148 TSPAN1 ADARB2 CARMIL1 CACNG4 FAT3 MRPL50 SCOC H4C16 UTS2B KRABD3 EIF2AK4 FTO PAFAH1B2 TATDN1 ACACA TBX10 SEMA6D PRPH ACSL3 ARFGEF1 NEK6 ESAM EMB VTCN1 GOLGA4 NME9 PTBP2 SYN3 GLYATL2 AGPAT4 MAP3K13 GSK3B CCDC82 PKD2L2 TMTC2 MMRN1 CLDN4 NEB CHD3 GDAP2 DUSP4 RMI2 INO80C CEPT1 RPS6KC1 ZNF878 CCDC57 MAPK12 ANKRD16 EPHA3 ZNF668 SH3BP2 INSIG1 PPP1R12A ABLIM1 CAAP1 CHRAC1 MCFD2 ORC5 KCNJ5 HTN1 ZNF814 BCL10 UBXN6 DMTN CCDC93 ZNF556 CUL4A CEP120 RAB6A SLC7A6OS CCDC85C UBE3A FGFR2 CSPP1 LBR IMPG1 OPN3 SASH1 USP13 ACTN4 SHB RANBP3L RARB MIOS SGSM1 XXYLT1 ZNF33A SLC13A1 FEM1C BMP3 MAP3K5 UNC5CL RPL10A REXO2 CRYM MNMIP1 GRIN3A FAM111B FAAP100 RAB36 DNASE2B CDH12 HNRNPH3 SNRNP40 MAPK1 ADH1C RMDN3 FOXN3 MRAS COPZ1 ZNF385D SLC29A3 FGF18 ADD1 NAPB PTK2B COL4A3 TBCEL PEG3 PLCXD3 FGF12 BCAT1 KCND2 KAT7 ADARB1 ESYT2 NLK AP3B1 ATG7 FREM1 TGIF1 PAPPA2 RAD51B ARHGAP39 RPL18A CXCR4 KLK3 CFAP69 ADRB2 HIP1 PTPRR MTAP SIPA1L3 USO1 CABS1 LONP2 SSH1 CFAP74 TMEM72 SMARCC1 IKBKG TRIQK RELN ROBO2 UBE2R2 SPHK2 CFAP91 EXOC6 STXBP4 HK1 STAG2 STX18 KIF26B PHLPP2 ATP2C2 ABHD2 AMD1 KCNA2 DNHD1 FAM162A PRR20E SLC30A1 TMEM245 ZNF274 C1orf105 TIMM17B ERBIN ZNF681 GMFB COBL SCFD2 DACH2 CRTC3 ZNF730 KITLG KLHL2 ZDHHC11 VWA8 MMP26 SEC14L2 ARAP2 CDCA7L LUZP2 NR1D2 VAV2 SIN3A ARID5B PSMB7 KLC4 RAB6C NDFIP1 RPS19BP1 CSNK1G3 PRR7 SLC18B1 ANKRD12 CTAGE1 ABCC3 PEX1 HERC5 TPP2 EEF1A2 OGDH JAK1 MKRN1 SLC38A9 QSOX1 CCNF TESK1 KLHL4 RASEF OSBPL3 F5 NTHL1 PRRC1 LONP1 UBE2E2 CPXCR1 ASCC1 ABCC1 DYNC1I1 ARHGEF37 CCSER1 CCDC136 LAT2 COPS3 MMP16 CHRNA7 ZDHHC21 HDGFL3 BEGAIN SOWAHB MDH2 SLC12A2 GCLM TMEM150C SLC22A2 TBC1D8 DIAPH3 RAMP1 GATAD2B STK35 NAF1 PATJ SLC5A12 NFXL1 RTRAF OR51E2 SGMS1 RIN2 RIMS1 GLMP VOPP1 MPST RALGAPB NAIP GRIK2 MOXD1 LTO1 ELAPOR2 ANTXR2 PRPF39 HOXB13 CASZ1 DSTN EFR3A RPL3 PFKP RNF145 NR2F1 TRPM3 XRRA1 GPT DNM1L P3H2 TOX TBC1D14 MAGEB16 CCDC198 TRIP13 PDLIM4 SLC20A2 PIK3AP1 CALN1 ACSL1 PPM1H BACH2 FBXO34 EFR3B RBMS3 SNORC HIPK2 UGCG FHIP1A PNMA1 TOGARAM1 UPP1 LMTK3 ELP5 KLF9 PFKFB4 MTOR TARDBP STEAP2 TJP1 CCDC14 H2AC12 KCTD3 MLKL GDPD5 EXOC4 RAD54L2 SIK3 DLG2 TBC1D10A TIGD5 ERH NEK9 LIMCH1 SERGEF GFOD1 NRARP CCDC7 RPL32 STT3B ELP3 NUP210 SCMH1 BUB3 TXNRD2 GALNT18 E2F4 C4orf46 ERAP2 ZNF136 ENTPD5 POLI CFAP54 ESR1 TRIM77 PTCD2 APOLD1 SMIM10L2A USP10 BCOR NUP210L SEC24A ANK3 ATP1B3 IGF2BP3 TENM4 MTCL1 TUT1 SGCZ NAT1 MAB21L3 SMIM20 NAP1L1 NDUFA12 BMAL1 PHKA2 PRR5 SLC25A33 ADAMTSL3 MFN1 ZNF587B NSUN3 CD46 LYN WSB1 IL1RAPL1 LRBA DCLK1 SEM1 ZNF737 SPART NDST4 TRAF1 ABHD11 ADGRG6 MYO1E BCL9L UTP25 PHF8 AGBL1 IPMK CALY ZNF43 CTNNA1 FAM193B FAM53B YWHAZ MYRIP PIK3CB KLHDC2 MAGI1 ZC3H13 CD55 ZNF491 QTGAL EXT1 KIF13B MAPK15 MMP10 DNMT3A ACAD9 SCLT1 KCNIP4 RNF41 ZNF786 C1orf116 GNAO1 GJA1 CAST ALLC SCP2 ELF3 IQCJ IQGAP2 PPP1R1B DRC4 ATXN7L1 H1-5 CEP192 GPR35 PTGER4 RAPGEF5 S100Z MCF2L2 IGF2R AHDC1 BFSP2 TNFRSF10B PDE8B STAU2 ZNF512B SNX25 NKX3-1 PPP2R1B CMIP NFASC FNDC3B WDR44 KCNH5 KCMF1 MAFB MALRD1 CHD7 SH3BP4 KDM4B TEX26 PCDH15 MTHFD1L SPMIP2 EPB41L4B CPSF3 EVL MRPL34 FILIP1L RHOT1 PIP4P2 TSPAN12 CCDC158 SRP72 FMOD PDE3A UCK2 TTC1 TRIB2 NAV3 CKB C1orf21 BICD1 EXOC6B SND1 C5orf46 CEP128 LRRC45 GMPS EFNA1 NHSL3 TFPI SOSTDC1 FNTA KCNT2 ZFYVE9 TEAD4 ZHX2 SLCO1B3 ROPN1 PTPN14 ZNF821 PEX19 FHDC1 NUDT12 SLCO2A1 GUCY1B1 DHFR TCHP NALF1 KCNC2 PCDH17 ATAD2B FMN2 CTNNA2 SWAP70 SS18L1 KLHL3 EVA1B ATXN3 DMXL2 MATN2 TICAM2 DTL SETD7 BIN3 AK5 DHX35 DCAF12L1 COX15 XPO7 MAP2K4 KCNH1 DEGS1 NFATC2 CLINT1 SLC25A37 P4HB HACD4 IL33 NMNAT3 TBX3 YPEL1 RGS7BP SLC45A3 ENTHD1 CHRM3 C2orf76 ASAH1 CEP170 NAALADL2 MFAP3 KLHL6 RORA ATP6AP2 MRPS34 OR4F15 INVS SFMBT2 PWWP2A SGK2 VWC2 POLR2B EPS15L1 GPATCH2 RPUSD4 MYBL1 MGST3 LARGE1 TTLL11 ZNF875 LHFPL3 APPL2 FANCI NDUFAF2 FHIP2B STK3 ACTL6A TXNIP SLC27A2 SEC23IP WNT3 GPC5 RFX7 SLIT2 MBNL1 ST6GAL1 TPD52 PRKG2 ATP6V0E1 OXCT1 FAM180A TOPBP1 PEBP4 TRPM4 AMOTL2 UBQLN2 CRAMP1 VEZF1 IGF1R ABI2 CD36 KLHL1 CENPL SNX30 UGT2B10 VGLL3 MED27 GPD1 IQSEC1 ESRRG ATP2B4 PTGFR EIF4E ANKH ANKIB1 NCOA1 NPNT SNRPB2 SPTSSB NPBWR1 RXRG LDLRAD3 MGST2 WHRN PIP5K1B GPT2 MACROD1 EDA H2AC8 ERVMER34-1 CDC23 ACHE HSD17B6 DHX9 IVD TNFRSF11A UVSSA TMCC1 RPS6KA2 FBXW2 GRIA4 ERICH1 FGF10 FIP1L1 TNS1 TACC2 TBC1D1 TBL1X LANCL2 ZNF552 ACSF3 SCAF11 MAPK9 RABEPK P2RX5 IRF6 SLMAP TLE1 SLC44A5 FAM47C RGMB DFFB FOXO1 DYRK1A LIFR SLC2A4RG DNAH5 CEP95 BAIAP2 PRPS1 ABCA10 ADAMTS17 SMO BCAS3 FOCAD ATAD2 CAMK2B SLC43A1 GTF2IRD1 RPL13A MICU1 STOM AMPD2 MRPS30 TBC1D4 JUND ITGA1 NRXN1 HSPA6 IPO9 CALCB PBRM1 UQCC5 NR4A2 ZP1 TRIM35 ZBTB16 PMS1 PHLPP1 GOLGA2 ABCA4 TRHDE ST3GAL4 ZNF586 SLC30A7 FAR1 NVL LHPP ZXDB ZNF502 GK2 RALGAPA2 GRM3 DOCK5 TTC17 TNFAIP2 PRKACB IRAK1BP1 PNPLA8 FCF1 KLHL29 CEP126 TAB3 MEX3C SLC26A4 CDC42BPB PECR CCDC59 PGM3 ASRGL1 NUMB UBA5 LRMDA SEPTIN11 PLD6 APBA1 GOLPH3 KIF5C PANX2 RFX3 PXYLP1 CCDC83 HOXA10 KCNMA1 NEDD4L ORAI1 PCNT CRPPA EGF CNOT10 TXK CTNNA3 LHX6 BEND4 CPA5 RASSF3 IFT74 ARHGAP18 ROBO1 C6orf89 BIN1 PFAS KHDRBS2 VWF EIF2S1 FBXL14 ANGPT2 SUPT5H TMEM45A ADRB1 LRRC25 AP1S1 STIM2 AGAP1 COQ8A SLC10A6 SLC9A8 AIDA ZNF280D ZBTB4 ZNF385B DENND1A UNC13C IBA57 NLGN1 HDX FBLN5 GUCY1A2 C2CD3 SBSPON TNFRSF1A NETO1 LLGL2 EXPH5 ACTB IGFBPL1 UBE2H EMCN PPFIBP2 RRAS2 SFT2D1 ZNF85 PLS3 BLTP1 KCNQ5 ADAMTS18 PXMP2 GSR RGP1 MKLN1 SLC12A9 TMTC1 FCHO2 HLCS ATR EPPK1 POGK TJP3 CACNA1E ABTB3 PPM1L SUSD6 PTPRJ JUN LAMA2 TMEM87A EPS8L2 CHEK1 ILKAP SCCPDH PDE4D GTF3C4 PIGL FASTKD4 PRKD1 R3HDM2 C18orf54 LUZP1 DOCK1 RDX LSM11 PFN2 CHN2 KCNK13 ARRDC2 GSTA3 TMEM38B PKP1 DOT1L TRAPPC9 NEO1 CYRIB MYCBP2 SSBP2 CNNM1 KMT2B GLRA3 SIM1 IMMP2L XPOT PICALM GRM1 OSBPL1A OR1S2 POLR3A HDAC9 ZNF724 SIL1 TPBG SLC1A5 PPP4R2 MANBAL TTC39B H2AJ SLC29A1 CFAP418 ARID1A DGKB F11R CTNND2 ILRUN DPP9 TGFBR1 GIPC2 NUP205 TNR ERBB2 CXCR5 THSD7A KLHDC10 PJA2 PIP JMY SLC9A9 SCARB1 MAST1 GGCX EEIG1 ASAP2 PPP2R2A VPS51 SPON1 MZB1 TP63 TMEM163 SIPA1 SUMF1 PDIA5 PWWP2B PPP2R5C PAG1 VMP1 DAB2IP JAG1 PRR20A GNA12 PCDHGA5 DLG5 PTPN9 CYB561 UQCC6 LTBP1 IGF2BP2 FOXB2 SSU72 SRD5A3 PDE5A SMIM3 PDLIM5 DNAJC17 PHLDB2 MAGEA10 MLLT3 PSD3 PPA2 PRPF19 TUSC1 IL2RA LFNG ADAM22 USP9Y SH3GL3 FSTL5 RALGAPA1 CTNND1 RUNDC3B COL8A1 ASTN1 NUP93 FAM174B NDUFS7 MRPL46 CCNY CUX2 IPO11 SEMA5B STXBP5L CPEB3 ZFHX3 GUCA1C ADCY2 SLC19A2 TAF3 CRAT TMEM165 WDR26 IRS1 AFAP1L2 GLRX2 KCNN2 PARD3 PRICKLE2 TMEM179 CEBPD NUDT18 ULK4 NDUFB4 DMRT2 ZBTB7C THRAP3 STX5 LCLAT1 ING5 NIPA2 CNGB3 KIF15 MPDZ TMC6 RAB3B KDM3A TENM2 SH3PXD2A PRR14 MRO EYA1 ATP2B1 CNKSR3 PDZD8 NSMAF GHRHR NCOA2 COL22A1 FDX1 RAB30 PDZRN3 EIF4EBP1 NRDE2 RANBP17 GUCA2B ST6GALNAC1 GPD1L ITGB8 FAM114A1 TBC1D5 TNIK TMEM182 PLGRKT NECTIN1 GNAS PKM PABPN1 ANGPT1 EEPD1 DDR2 ABLIM3 SMYD2 IQUB SAFB AUTS2 UBE2V2 DLGAP1 ITPRIP PPIP5K2 GABRB2 EGFR FCGR3A EFCAB13 LACTB2 FAM9B CPQ ZPBP NIPSNAP2 LHX2 MICU3 NME8 ERP44 PRIM2 ZNF66 ZNF697 CCDC192 MED12L SELENOF MAP4K4 HEPACAM2 RALYL RBFOX1 ACAA1 LENG9 NEIL3 AOC1 NSMCE2 ABTB2 HERC4 IL6R SMYD3 CTNS ST8SIA1 ZNF625 FBN1 ZFP28 RAD54B ANAPC1 IQCM BCAR1 TPRG1 AADAT NUMA1 EPHA5 NFIB AFF3 KHDC1 ZFP36 NOL4L PTPRQ CAPN9 SPG21 HERC3 LRP5 NIBAN1 CTIF NEBL ROCK1 BAMBI PGAP6 DENND4C YBX3 HIF1A TIMP2 SLC18A1 FYRD1 LYZL4 RBX1 GSE1 ZNF519 CD99 ADAMTSL1 ESYT3 ANKRD7 ZNF644 NEGR1 RACK1 ENOX1 KTN1 CNTN3 CDK6 FBXW11 GOT1 CYFIP2 SLC27A6 ZBTB43 ZBTB8B MAPK10 MID1 C14orf132 ADAMTS3 SERP1 ETV1 AGFG1 HMX1 NDRG1 LAMA1 KCNB2 MYO10 NUCKS1 RAB11FIP4 GLP1R RABEP2 EIF2AK1 ASIC2 RFC3 HECW2 DDX6 PCDH9 ZNF671 ZSCAN18 ARHGEF26 SULT1E1 WNK1 TMEM64 SH2D6 PER2 SERPINB2 ECHDC1 L3MBTL4 TSPYL1 TLE3 TOB2 MAP2K1 KCNC1 CDHR1 SPATA9 NPSR1 LCORL POU2AF3 LRP1B HMGCR ITIH5 SH3RF1 PTGS1 CES2 GPR158 CEP89 ABHD17C FAM111A CXorf51B AGO4 CRP MBNL2 ITPK1 MACROH2A1 HAT1 PIWIL2 SPAG6 LRATD1 CLNK AHCTF1 SPATA46 SIK2 MCF2L POU2F3 ABCC4 AMMECR1 ACER3 SIPA1L2 ALG9 TNRC6B ZNF331 ZNF677 MTMR9 PLEKHG1 LPL BRINP2 RPS16 CCNJL TMEM161B ARHGAP10 VAC14 ZNF732 MATN1 RPL37A GCN1 PARK7 GOLGA6L7 ZNF407 CBLC CNTNAP2 JAK2 MRPS6 PRAG1 EML2 INIP PTGER2 CSMD2 CORIN UNC5D WWOX UPK2 NSA2 PSAT1 LOXL1 ATF3 VCL ECT2 TEX35 STIM1 MYSM1 TMOD3 PRLR TBC1D2B MRPS33 RAB31 TERF1 RGL1 BDP1 STRIP1 MTREX CTDSPL CD9 MAMLD1 ZBTB20 DOCK8 SDK2 CWC27 TFEB PLCH1 ZIK1 RPS6 GSTO1 PNPLA2 BOK RABGAP1L KDM4C MRPS27 OTUD4 EEF1A1 GNAI1 C10orf90 GRM7 BPNT2 CIBAR1 ZXDC ABCA13 DPP6 UCHL3 CFAP299 ENDOD1 ZFR ADGRV1 ADGRL4 MROH1 SHISA5 ITPKB TENT5A TNKS2 GOT2 PRSS12 MTUS2 POLR3GL ANKS1B AGBL4 ZNF709 RFLNA HAS2 GRIP1 MTMR12 SKA1 CELF2 FSCN1 MEF2A RERE KRTAP22-2 GCNT3 RASSF5 DSG2 CHD9 AGR2 HIBCH TMEM154 UTP18 LCOR TLNRD1 CCDC25 DDX60 VPS35L TASOR ZNF776 KIAA2013 CCDC15 ZMYND11 PLXNA4 GRIN2A DVL2 INTS7 CSRNP1 RYR2 POU6F1 BRD4 NTPCR MME TTLL6 SLC7A8 RASGEF1B SHC3 TLK1 WDR70 BHLHE40 FOXL2NB DDX53 CADM2 ADSS1 ZNF337 CYLC2 UBE3C PAK3 SLC1A2 LIN7A MIPOL1 EXTL2 IMPA2 OC90 RTN1 PRRC2C CCDC39 TRIM42 PITX2 DHX15 NEURL4 SUCLG2 AKT1 CCDC18 MAPRE1 RRP7A CDC14B FLVCR1 AHCYL2 NFIX NUP155 IZUMO3 ZFAND6 ATP6V1B2 ARHGAP32 SGCD PGK1 NUF2 MKI67 TMEM68 GBE1 TOM1L2 ADAM2 BORCS5 FAM178B PLA2G4A SARAF PREX2 RAB22A CAMKK2 ICA1L GLYATL1 FBXL8 ADRA2C ERI3 METAP2 TMEM43 ATP6V0D1 CMC1 RNF114 SAMD3 SYBU PPIF SCNN1A TP53I11 SRFBP1 PLPP5 RGS3 CD59 PRAC1 TMC7 NAALAD2 TTC7B SLC22A15 C2orf72 ANKRD17 ARPC2 TGFBR3 PRKCI THOC1 FHIP2A CBX4 PRKG1 VPS54 BCAP29 WNT3A PRDM9 TRPV5 ACOT9 MAML3 TRIM8 ST3GAL1 NAV1 DRGX SCAMP1 CLN8 TECTA APRT DENND2B HIVEP3 ZMYM4 ALDH1A3 TTC33 TEAD1 MAPKAPK2 ARHGEF25 FOXD1 BMPR2 C2CD4A MYO3B PPP3CA CWF19L2 CCDC40 TACR1 UBTD1 ATE1 MPPED2 FLNB PRKACG TRIO PCM1 SSBP3 BHLHE41 GSTT2B NUDT4 SPOUT1 LRRC4C GPR156 SEPTIN9 ARHGAP26 PCID2 CARD10 H2AC4 FCGR2B TNFSF11 KBTBD2 ZMAT3 MAP1LC3A FABP3 COL6A6 MYOM1 FBXO25 COL12A1 TMEM131L FTMT PTPRG FYB2 P4HTM GATA2 GNAQ CCDC159 N4BP2 ZNF417 PKNOX2 ELK4 HINT1 KCNAB1 BSN TRAF3IP2 INPP5A SEC61B EVA1A PUS7 FBXL17 DUSP8 TGFBI KLHL42 DCBLD1 SLC36A3 CDH18 ZNF385A PLEKHO2 ZSWIM6 ZIC2 MAGEC3 KCNJ6 U2SURP EDAR STK40 MACIR RAP1GDS1 TTC12 GTF2I GULP1 LHX9 ZFP36L1 TYW1B
